Gene lists read by software from the paper's tables and supplementary files (Rummagene). Names were converted to human gene symbols, whatever the organism studied; row order is not kept.

Genes (30): ANLN, CDC20, CLDN11, CYP1B1, EDNRB, EFEMP1, EGR1, GDF5, GPC3, ID1, ID3, IGFBP2, INSIG1, ITGA8, MCM5, NBL1, PENK, PLAT, PSAT1, PSG4, PSG5, PTGS1, PTX3, S100A4, SPAG5, SPON2, TK1, TM4SF1, TOP2A, TXNIP
Column: Data_Sheet_1.DOCX-0-Gene
Caption: contribute to the dental phenotypes seen in CCD, Next-Generation RNA Sequencing was performed on CCD-0**1**  Click here for additional data file

Paper: PMC5974155
